Paper: PMC11089234
Gene lists read by software from the paper's tables and supplementary files (Rummagene). Names were converted to human gene symbols, whatever the organism studied; row order is not kept.

Column: DataSheet_2.xlsx-Fig_3C-Unnamed_2; DataSheet_2.xlsx-Fig_3D-Unnamed_2; DataSheet_2.xlsx-Fig_3E-Unnamed_2; DataSheet_2.xlsx-Fig_3F-Unnamed_2; DataSheet_2.xlsx-Fig_3H-Unnamed_2; and 6 more
Genes (8): C3, KRT3, KRT5, C2, KRT1, KRT4, C5, C4A

Column: DataSheet_2.xlsx-Fig_3G-Unnamed_2
Genes (7): KRT5, C3, C4A, KRT4, KRT3, C2, KRT1
